Gene lists read by software from the paper's tables and supplementary files (Rummagene). Names were converted to human gene symbols, whatever the organism studied; row order is not kept.

Genes (9): FAM193B NQO2 PACSIN2 CHMP6 SLC22A25 PICALM SLC35D3 C1orf53 SELENOK
Column: v1.xml-Table_3-Ensembl_ID

Genes (7): SLC22A25 NQO2 CHMP6 C1orf53 PICALM PACSIN2 SLC35D3
Column: v1.xml-Table_3-Gene_symbol

Paper: PMC5980656
